Paper: PMC3398067
Gene lists read by software from the paper's tables and supplementary files (Rummagene). Names were converted to human gene symbols, whatever the organism studied; row order is not kept.

Column: gfs279.nxml--Gene_locus
Genes (5): CFB CFI C3 THBD CFH
